Paper: PMC11298922 (part 1 of 5)
Gene lists read by software from the paper's tables and supplementary files (Rummagene). Names were converted to human gene symbols, whatever the organism studied; row order is not kept.

Column: mmc5.xlsx-Core_gene_gg_Our_RNAseq_p-gene_symbol
Genes (1113): KCNN3, PHF6, CALHM2, SUN1, NR4A3, LRRC15, ADGRF5, ASB2, NUP43, KCNK7, BOLL, DCUN1D5, BMP8A, PARD6G, COL5A1, TAPBP, ALMS1, TNFRSF10B, DCUN1D3, SAXO6, PIWIL1, RECQL, TMEM201, FSTL1, CACTIN, TGM2, RIOK2, NLRP3, FN1, MND1, DERL2, KCNH2, KLHL9, RNF2, CHFR, PNPLA2, PTGER3, CEP192, ORC5, DHX58, ACTR6, MAD2L1BP, KLHL24, AKAP13, GRIA1, NEK2, NUBP1, SYNDIG1, AURKB, CDC7, TUBE1, MBP, CD40LG, OXCT1, PTPN6, GNA14, MED7, DMTN, WEE2, ACHE, GPER1, FERMT2, FAM110C, KIF3A, HCK, ACTA2, PTTG2, CNKSR2, ADRA2B, PKD1, SYCP2L, PARPBP, SIRT2, GABRA3, SMC6, VRK1, RTTN, HJURP, ITGBL1, CALR, FBXO43, EPHB3, SYT6, FBXL13, ASPM, TERT, FIGNL1, TPRKB, LOXL4, ITGA7, CLASP2, STAB1, BAZ1A, HAS2, ACTA1, RANBP9, LEPR, RTN4RL2, POC1A, STXBP1, SLC4A8, DNTT, SELENOM, CDK6, HUS1, GPR62, NLGN3, AMOT, TERF1, YPEL5, COL27A1, MED10, ABI3BP, NSMCE4A, CDC27, CD44, GAMT, MATN3, LAMB1, NLRC5, ADD2, CETN3, MYL9, COL11A1, TERF2, PLXDC1, NSMCE1, OLFM2, TTK, RIMS1, BIN3, LPIN1, RARRES2, CFH, DCAF5, CSGALNACT1, SLC9A1, FAM8A1, TOPORS, CENPC, CD81, FHL1, NUBP2, RAD21, LRRC17, GALNT5, PCK2, CHORDC1, UVRAG, MSX1, CENPN, VWC2L, SKA3, DBNL, SERPINH1, NUSAP1, ARMC8, NDC1, NBL1, CSRP1, STX7, CACNA1D, LRIF1, MACF1, CORO1C, CILP, UNC13D, ACTR5, PODN, PALLD, HSPG2, POT1, COL7A1, ZNF609, PCBP2, ISL1, TLK1, CLASP1, CD1B, LIPE, KCNAB1, HLX, FBXW11, RPA2, PRIM2, SGSM2, STAR, SUDS3, ANK2, KLHL41, ADCY5, SSPN, ADAMTS10, LSM14A, NUP133, DOCK11, P4HB, ACE, CDC20, RAB3A, RASSF10, CCNF, UBE2D1, RELN, HPS4, CDH19, LUM, SPO11, SLC4A3, C1QTNF3, VSIR, THOC7, POLN, LMOD3, TBX2, VWA2, PDGFD, CAMK1D, COL12A1, COL4A1, RAD51, SHC1, USP33, SERPING1, SNAP91, P2RX1, MKX, CNTNAP1, TLN1, SRD5A2, ELOC, RHOH, GJA5, ATG3, SREBF1, NRP1, CYP11A1, B3GAT1, NUCKS1, EXD1, CYTH1, CDC73, FANCB, ZYG11A, FBXO32, ANK1, RHNO1, SEL1L, ADAMTS4, LRP1, GEN1, RAMP2, XPO1, CNTD1, DBN1, HDGF, AMN1, MAD2L1, ANGPTL5, KDM5B, SULF1, MCM6, PPIA, B3GNT9, MYH9, ZP1, SMARCAL1, DCUN1D2, NCKAP1L, NR2F2, RAD21L1, PDE9A, MATN2, BRCA1, CRISPLD2, STX1A, CEP95, NSL1, SMAD7, THRA, BRDT, CEP76, EML1, RDH16, LAMB2, MIS18BP1, XRCC2, APBB1IP, CRELD1, PKP4, MACROH2A2, ENG, ARID5B, NALF2, HMGA2, COL3A1, PRKN, RASL10B, SLC38A1, PDLIM4, HSPB1, UBR2, SCN4B, RDH5, NEURL1, CEP19, MYOCD, SPC25, CSRP2, FEM1C, TCIRG1, CCNE2, DRD1, IL4, KCNB2, VIP, SMC5, ACTN4, MAFK, METTL3, PTGDS, PLRG1, APOD, ACVRL1, CKS1B, NCAPD3, CDC16, BMP5, PRNP, CAV1, MZT1, UBE3D, NPTN, NIBAN2, CENPS, PAXIP1, DDX11, ANAPC4, RAP1A, GNLY, LOXL2, NRAP, KCNJ8, CADM3, UBE2J2, ECM2, SMO, CACNG3, PDGFRA, KCNK9, SINHCAF, ROBO3, KNL1, PPP3CB, FOXL2, ANGPTL2, PROK2, TMEFF2, ITIH5, ADORA2B, DAPK3, MAEL, PTPRN, TDRD12, GNAI2, HRH1, VAV2, OIP5, PDXP, BRIP1, SORBS1, OPA1, HOXA13, BCL9L, CENPP, SRF, CNTFR, FBLN2, FBN2, DKK3, VIPR2, TPM4, ANXA6, SYT7, DPYSL3, F10, KCNS2, RAD54B, PDCD6, LYVE1, CSPG4, KIF2C, BORA, CA4, UNC45A, UBE2B, MEIS1, AQP4, PGM5, CLEC3B, LRPPRC, BUB3, CLDN23, DEPDC5, CREB1, C3AR1, MCAM, ERCC6, CYTH3, BCCIP, GNAO1, MFF, SPAST, RPA3, IMPG2, TMBIM6, ACTL6A, RGCC, RUNX3, ZAP70, RUNX1, KIF11, LOX, DST, PLCG1, CNTN5, SPTAN1, SLC6A9, DCN, TENT4A, GRIA3, FAM110A, RNF207, HFM1, EXO1, GRIN3B, XYLT2, SLC25A46, CD14, KIF2A, DLGAP5, PABPN1, RNF212, OTOF, SPOCK2, MAJIN, UNG, PRKG1, ITGA1, GDNF, PGC, NUF2, ENTPD2, TNC, KIF18A, ESYT1, SRPX2, CAPN2, KLHL20, CEP97, XBP1, CEP135, IGSF9, TDRD9, HSD3B1, FHL2, SERPINF1, H4C4, FGR, SLC24A3, FBXO39, ARID2, KRT18, DES, C1QB, EME1, DCLRE1B, CD38, ADAMTSL5, ECT2, NPM2, KBTBD8, LOXL1, MLH1, SLC16A3, RAD51C, CHRM4, BGN, MORF4L2, CACNG5, PCDH10, CENPK, SNAI1, RNF217, C1QA, ADORA2A, PCDHGC3, TAGLN, DHRS4, REEP3, SLC6A2, ANO8, TPM2, MEGF10, MEF2D, PIEZO1, MXRA5, ANAPC11, FYN, SMC1B, NEUROG1, MED30, ERCC4, CSF3R, CLIC2, SYCE3, KAT7, TWIST1, MLH3, PTK7, CKAP2, PIF1, FKBP10, SEMA3B, DDX17, ASTN1, DPY30, MKI67, PTEN, TUBGCP3, DYSF, DPT, SELENON, CCNE1, FGF12, RNASE6, ING2, SYCP3, FSTL3, VCAM1, PCNA, ZNF207, TRADD, AGTR1, THBS2, CACNA1H, CFL2, GNG12, GDF10, PCDH12, HIP1R, BUB1, NSMCE3, NELL2, S100A10, CNTN1, SLIT1, DNMT1, DCAF4L2, PRKAR2B, P3H1, PALM, INPP5D, TSN, RIPOR2, TUSC2, TSPAN17, KCNA2, CPN1, CENPL, ITGB3BP, OXTR, ORC2, ACTB, MRNIP, LOXL3, GAN, ITGAD, DYNLL1, SSX2IP, RGS7BP, GATA2, FBXO45, KRT5, TBX21, SFR1, ANGPTL1, CENPW, CENPQ, CDK1, STIL, PPP1R12B, CDC45, LMOD1, FHL3, SLA2, CPLX1, KMT5B, CPAP, SKP1, HDAC9, BCL2, ADIPOQ, DNA2, CIAO2A, ASB12, EP400, DCAF7, NDC80, LTBP2, SLC1A2, RSPO2, FLNA, MFAP2, COL6A2, IL17RC, FBH1, MCMBP, PIK3R2, MED1, SULT1E1, CDON, MYL6, VCAN, RNF19B, RAD17, RAN, COMMD1, SMARCAD1, UBE2N, STAB2, RIOK3, PCSK1, PEAR1, CHAMP1, ANXA2, NDRG4, FMR1, RNF8, PCGF5, DCHS1, MAP2K5, LMNA, ABCC9, RGS2, INO80D, ITGB2, PANX3, AHCTF1, UBR1, CEP120, GPR75, PTPN23, DERL1, RMDN1, HAUS8, LY75, CACNA1C, HAT1, JUP, CXCL14, GPR37, GALR1, LEMD2, S1PR2, NPPC, PCM1, KCNG2, ORC3, COL1A2, CHRNB2, MST1R, HORMAD2, RTN4R, PFKFB2, CCL5, H1-8, ZFHX3, RGS4, NMUR1, TNK2, RNF4, NCAM1, KCNK3, SRC, ESAM, RAP1GDS1, OGN, EPHB1, KCNMB1, RNF144A, ITSN1, DLG2, HPSE2, IL7R, KCNB1, TDRD1, POLE2, ORC1, RARA, PTH2R, SYT1, CTSA, BUB1B, KCNAB2, EDN3, ADAMTS2, SDK2, CKAP5, MMP2, CCL26, WDR48, GPR37L1, FLT4, FBXL3, VCL, C1orf146, FBXO5, LBP, PCDH1, C2, PARP3, SCARA3, LATS2, PPIB, CAV2, HELLS, KCNE4, BASP1, CCN4, RXFP2, CEP44, IL2RG, SPARC, GNG7, COL4A6, HTR1D, NCAPG, RBX1, ILDR2, EXOSC3, ADAMTS1, THOC2, COMP, NUFIP1, HAUS1, GLMN, NEU3, ERBB2, NOC3L, CD4, COL6A1, SH2D1A, NID2, PDS5B, ARNT, CCSAP, XRCC3, ASZ1, MME, NKX2-3, ADGRL3, MRTFA, TPM1, DGKA, NTNG2, CHGA, ETAA1, CAMK2N1, MYH15, FKBP1B, FOXG1, EXOC3L1, ADAMTS8, POLB, RAD51B, DNER, RMND5A, P2RX6, BIRC5, GPC1, CDH20, WASHC5, FOXC2, FGFR1, RAE1, ASS1, CUL5, ARHGEF11, CHRNA4, DYNC2I1, USP2, THBD, FZD2, AEBP1, CNGA4, OSR1, PCOLCE2, ANAPC10, LPXN, TCF12, C1QC, MYL4, C3, ECE1, RAC2, EDNRA, GRM7, P2RY14, STAT5A, KIF14, CR1, PLXNA4, CTSK, BOD1L1, CDHR3, DAGLA, PLK1, FBXL15, CHST7, SIRT6, GRM4, SPSB4, ITPR3, RPL27, CD40, LAMC3, SEMA3C, CSF1, ST3GAL2, CHEK2, NEXN, TRIM24, FMOD, TACC3, FGF7, MCM9, SNTA1, EVA1C, EDN1, TIPIN, JAK3, NECTIN1, HAUS2, IKZF1, TCF21, TERF2IP, SCG5, MYO1G, PI16, GFRA4, VEGFA, KLHL7, MPP1, GPR156, PDPN, HPS6, TBXA2R, KCNG4, BRSK1, PELI3, RAD54L, NEDD1, EXT1, HTR6, FAIM2, TAFA3, ITGA8, STAG1, GID4, UBE2U, SGO1, NCS1, ILK, SPATA22, NTN3, PIK3R6, COL4A2, CYRIB, CKS2, EEF2, TRAT1, FCRL4, SHOX2, CEP89, NID1, ITGA3, MYH11, MMP15, EZH2, PCGF6, STAC, CRHR2, MIEF2, TOPAZ1, ADAM22, LRFN3, ANKRD39, HEG1, CHRNA7, CSPG5, CLSTN3, UBASH3B, EGF, EFHC1, CALD1, CHD2, S100A6, MYLK, FKBP1A, CTSG, CHRNA3, VWC2, COL14A1, KCNH6, CENPM, SYCP1, HS3ST3B1, RMI1, PARD6B, MTBP, CACNB1, ENTPD1, SCARF2, ORC6, TSPOAP1, EFNB2, MYOF, KAZALD1, RAD1, GZMM, HIVEP3, FCER1G, KPNA2, FBXL5, TINAGL1, FBXO48, PRKCA, KLHL42, FBXL2, FBN1, CEP152, TEX14, SPDYA, MSH2, COL20A1, GNA11, SCARA5, RCSD1, HMGN4, WDR26, SLC6A8, SHLD2, DCUN1D4, MMS22L, GLI1, PCLO, ANLN, COL5A2, KANK1, TARP, GSR, DUSP1, OSMR, CD34, TIMP2, COL16A1, CENPE, RPS26, CUL1, ADAMTS9, WRAP73, TUBGCP6, GPR20, RNF138, WRNIP1, ITGB5, DSCC1, RXRA, ROBO4, IL11RA, TRPC6, ASF1A, SACK1D, MCU, GAA, KIAA0753, NEDD4, COL1A1, CENPU, FBXO25, DCTN5, CCDC80, ANAPC5, FKBP6, NRP2, GABRA1, FER, PLOD1, HAUS3, AMIGO2, NEK7, MAFB, BARD1, SPEG, SEH1L, FBXO33, CCR2, COL9A3, GBP1, HECW2, XRCC5, MFAP5, DDR2, COL6A3, NTRK2, ATP1B3, MEIKIN, IL33R, SGCD, KAT2A, PTPRS, MICAL1, TNNC1, PDE4B, ALDOC, RRS1, TSKU, DGKG, DYNLT3, LYAR, SPSB1, CHST3, MTFR2, CD109, SPDL1, TICRR, ACTN1, CAPZB, ACTG2, ARHGAP35, UCHL5, SPTB, LCMT1, ANXA5, GNAQ, ADAMTS15, ST3GAL3, NSUN2, PLK2, CLIC4, CCNB1, GRIN3A, NABP1, IGFBP5, RAD51AP1, INCENP, TNFRSF11A, SDC1, SHROOM4, BRMS1L, RMI2, WFDC1, SIN3A, VSTM2L, PLVAP, B3GALT2, IL13RA2, CACNA1G, GSN, GAL, HSF2BP, KATNA1, NSMCE2, COL13A1, BTN1A1, PSEN2, RSPO3, RBBP8, TBX20, DDX4, EDIL3, TPX2, CFD, SLC8A1, SMURF2, CENPI, TGFB3, CACNA2D2, GSC, KCNT1, SMTN, UBXN2B, TIE1, MEIOC, ADAMTS13, EEF1A2, NFRKB, SMARCA5, B3GALT1, KATNBL1, SASS6, SS18L1, TBCCD1, TMOD2, KCNMA1, RAB27A, FGF8, FES, TERB1, SYCP2, ENOX2, TGFB1

Column: mmc5.xlsx-Core_gene_gg_GSE21706_p-gene_symbol
Genes (441): SS18L1, HAS2, SUDS3, TRRAP, ITGB3, TMC7, KCNH7, GADD45G, OIP5, KCNMB1, CAV1, CDH8, CHRNB4, TRPM8, NOX1, INS, EML4, EMP2, SGSH, CDKN2C, CSPG5, HMGB3, KCNJ12, CEMIP2, GPC5, RYR3, BLM, ATR, EDIL3, TFIP11, KCNE3, B3GNT7, CACNG3, ZBTB17, LAMC2, CENPE, SRC, F8, ANAPC1, RAD54B, CACNA2D3, SPHK1, YWHAH, DDHD1, KCNMA1, ST3GAL2, MTBP, CCNH, HS6ST1, COL8A1, LYZ, CENPN, PRC1, EPHB2, MGST2, HMGA2, CENPO, GPC1, VDAC1, WEE1, MCM2, PINX1, USP51, ANGPTL1, BTC, TRIM24, HMGB2, DAPK3, P2RY1, NUFIP1, ZW10, NTNG2, FIGNL1, NUCKS1, PGBD5, CDC73, CCNA2, ARR3, MSH6, NASP, SULF1, MAD2L1, IKZF1, CENPF, CDT1, HYAL2, KCNB1, RIPK2, IL18, NUP98, CLDN10, CDH7, PTN, DSN1, SERPINB5, JAK2, NALCN, CACNA1B, BUB1B, DYNLT3, ANAPC2, XPO1, TIPE3, GSTT1, ITGB4, CDH1, TINAG, S100A6, TSPAN8, ANAPC10, COL17A1, CCL19, SMARCAD1, FMOD, BIRC5, KPNA2, ARHGAP8, AK3, MYBL1, MBP, FANCD2, TOP1, APOH, SLC10A7, KCNG2, EGFR, AMIGO2, IRF2, DMRT1, BMP7, UCHL5, SLC9A1, DMAP1, CDC16, KCNK13, KCND2, OGN, PPP4R2, DNMT3A, TLR4, ST3GAL6, SEMA7A, PSEN1, LRP4, GABRA2, MXRA5, LAMP1, CKS2, SESN3, DNTT, FAT4, MCM5, PRIM2, PDS5B, CCND2, CCL4, TRIP13, DYNC1LI1, LGALS3, PCDH15, NCAPD3, RAD51AP1, POLD3, SMC2, P2RX4, HGF, CDC7, TTN, TOP3B, DOT1L, F2R, CDH18, RAD51, BUB1, P2RX7, NPTN, DDX11, PPARGC1A, HYAL1, FMR1, NLGN1, P2RY6, NUP43, P2RX5, VWC2, NPNT, ACTR3, RUVBL1, XYLT2, MIS12, SELP, TERF1, CLIC6, LMNA, CENPL, GATA4, PAXIP1, TEC, KCNH6, RPA1, YWHAB, EXOSC3, RBBP4, ST3GAL1, SDC2, FCN2, CNR1, E2F3, RET, RBL1, FSHR, B4GALT6, MAD2L2, DNASE1, CABIN1, NSD2, THBS1, POLR2B, GADD45B, MCM3, DSG2, CDC20, LAD1, WNT5B, PDS5A, KCNC1, RFWD3, CCNA1, TMEM37, MACROH2A2, CENPT, COL9A1, GABRP, NUMA1, FEN1, FLRT3, DNM1, CLSTN2, CD1C, HDAC1, SMC4, SKP2, RAD52, KCNJ3, B4GALT2, HELLS, NEXN, PSMC3IP, COX10, SESN1, IGHMBP2, COL10A1, NONO, CENPH, MYPN, GPNMB, C1QTNF3, EDN1, CSRP1, RGS12, SMAD3, CLDN15, CHMP1A, HECW2, TUBG1, FGF10, TINAGL1, SCNN1A, TGFB2, PTK2B, TRPA1, NFRKB, CHPF, VSTM2L, POLE, HORMAD2, E2F1, ADORA2A, KCNC2, ITGB3BP, DRD3, IL1RAP, MLH1, PARP1, ATRX, STEAP3, KCNN2, RB1, CENPK, ZSWIM7, CASP9, CHIA, CLDN18, PLSCR1, RBX1, GABRA3, PLA2G2A, HELB, P2RX1, PLOD1, ADAMTS5, TMC5, KDR, NEK6, LAMA3, APOD, RAD9A, LRRC26, GNS, AGT, ETAA1, ANGPTL5, CBX1, GINS3, MCM10, CLSTN3, CFDP1, PIK3R1, CTSG, GNA14, FOXA2, NCOR1, TRPM2, WDHD1, STAG2, KPNA1, KRT5, BRD4, PLK1, SDC3, SAP130, GSTA3, EXOSC9, CCR2, SCN4B, NUDC, ITIH3, NOC3L, GRIA2, CHSY1, UBN1, EXT1, TRPC7, CLDN20, KCNMB4, NUP107, SFPQ, CHST2, CD28, ANXA8L1, IL7R, SETX, MMS19, BRD2, VAV3, SSB, SKP1, GABRR3, ESCO2, WDR18, SDC1, CCND1, GALNS, ABI3BP, SMC3, ALDH1A3, PCNA, SMAD2, CCDC80, PRKD3, CLTC, SERPIND1, CHEK2, HSPG2, CX3CL1, TOP2A, NUP133, RECQL5, B3GALT2, FGFR3, MMRN1, COMP, DIS3L2, CDH3, UGT1A1, CHRNB2, SHH, GCNT2, PLRG1, B4GALT7, MCM6, NDST1, GPC4, FGB, NDE1, ACTR6, ALDH3A2, FZD6, GABRB3, COL2A1, MATN4, LRWD1, NDC80, MSH2, FAS, KNTC1, ZNF276, DSEL, MATN3, RAMP3, SINHCAF, EIF2AK2, MYBL2, NDRG4, PEX11A, ADAMTS20, MGP, SMPD3, ABCC5, NEUROG1, PALB2, F2RL1, CHRNA7, VCAN, FGFRL1, IGF2, FGG, ATP2C1, KATNB1, UBR2, TERF2, LAMA2, PIK3CB, KIF14, AP3B1, KIF25, ERCC4, ADH1C, TP53I3, IL4R, LRRC4C

Column: mmc5.xlsx-Core_gene_gg_GSE40376_p-gene_symbol
Genes (1204): LRFN5, GABRQ, HSPG2, LRTM2, RNF138, WNT5B, FAT1, MMP16, PPP2R2A, CNTFR, CENPP, CHMP1A, TMBIM6, BBS4, TDRD1, SELENOM, ANKRD1, UBE2I, AMN1, RPL22, VTN, SLITRK1, HCRT, GABRD, HAUS1, SLC7A5, ACTL6A, UGT2A1, TEX14, TRIM58, GRIA3, TNC, ACTR6, PCM1, NOTCH1, CACNA1C, RAD21, TNFRSF4, FGF19, RFWD3, KCNJ2, LIF, ROR2, MDGA1, PTK7, GSTA4, GSTA2, NR1D2, NPVF, MSTN, CHRNA6, CETN3, ANO5, NSMCE1, GHRHR, CDH2, TGFB2, BAZ1A, GFRA2, XRCC3, CENPF, OPRM1, ICOSLG, IL10, DNA2, GEN1, ASPSCR1, CDC73, HMGB3, TSHR, EDN3, CCN4, HECW2, CCL20, DDHD2, PCDH19, ORC6, CHRNB3, FURIN, PTTG2, BDKRB2, CYRIB, GTSE1, VAV3, PRSS2, SPPL2C, AQP4, CLASP1, GCNT4, RREB1, VRK1, CCN2, HIRA, AGO3, RASGRP1, HAUS6, DCAF13, PTPRO, FLT4, CRTAM, TUBE1, P2RY2, LEF1, ORC3, KLHL40, TCIRG1, DNASE1L3, EGR1, HNF4A, NIFK, MYL1, LAMC1, GNLY, IL11RA, IL17RA, INHBA, TUBB2A, NABP1, IL16, ZBTB48, COL4A1, AMIGO2, CHRM2, DUSP1, FBXL18, PPP3CA, RAD18, RPA3, POPDC1, RAE1, KIF2C, H6PD, SERPIND1, TUBB, PTPRC, UBR2, COL8A1, ABHD17A, HIF1A, WRNIP1, CIAO2A, ANTXR1, STRA6, CYP26B1, CCNB1, AKAP13, AQP2, ORC1, TERF1, TBX20, FAS, GRID2, GPR17, CENPU, MOS, GHR, DDR1, EFNB2, PDE4B, DBN1, TRPV6, NR1H4, MTCL1, CBX4, RAB11A, CEP44, HAUS8, BIRC5, PIF1, ITPR2, IL12RB2, SULF1, COL6A2, GDNF, DENND2B, POLB, CLDN16, HAUS2, MTFR1L, FERMT1, MASP1, TREM2, PPP2CA, HSBP1, PTPRS, ADIPOQ, TMC2, MZT1, MRTFB, CHORDC1, BRS3, UBXN2B, ACHE, ANO9, TMCC1, LYZ, NLRX1, NKX2-5, CASR, RNF217, TSPAN8, NLRC5, WNT3A, SOX4, VGLL4, CAVIN4, KLF4, PKHD1, PIGR, MYLK2, CEP85, AKAP12, NRAP, TPM2, SIN3A, P2RY6, MPL, IL2RA, COL1A2, HNF1A, DOCK1, RXFP1, MIEF2, POU4F1, SLC25A5, ZFYVE26, GRIA1, ESR1, TOMM40L, EPHA2, TAPBPL, AKR1B10, CSNK2A2, CSTB, FGFBP1, ANGPT1, ADH1C, CCNA2, EXOSC3, SDCCAG8, MAP2K2, ADAMTS18, ABRAXAS2, CAMK2G, EPCAM, LBP, MRNIP, CAPZB, YWHAE, H1-8, CHRNA2, GRIN1, RBM7, MYOG, PIK3R5, CKAP2, NUP43, CPSF6, STX7, C1QA, IFNW1, ABCG1, KIF3B, RARRES2, MMP9, RARA, DRG1, CALB2, TAF1, CEP128, HSPA2, SDC2, BRD8, EML1, ENPEP, ATG3, SBDS, CD38, SVIL, SETX, COL5A2, FEN1, KCNG2, BEST4, UBE2N, CD79B, PER2, CCNE2, SLF1, BOD1L1, PANX1, YWHAB, MIS18BP1, MAD2L2, TMC6, PIEZO2, DAG1, ORC5, GUCY1A1, MCM6, GINS1, DDX3X, SREBF1, CDON, MORF4L2, SULT1E1, YAP1, IRAG2, CCN5, RPL29, FBXO32, CACNG4, CLASP2, ITIH5, AURKB, KIF23, ADAR, MYBPC3, CAPN2, FGF18, MYL9, EP300, CHST8, PCSK6, DAGLA, GJA5, CDKN1A, HSPD1, BUB1, CDCA2, IL13, DCN, PRKCB, MAFK, RIOK2, SMC4, RBL1, PLCB1, SMYD1, NEDD1, RNF4, NR2F2, CDH18, PLA2G5, EXD1, CACNA1D, GRIA2, GNAL, FRMD1, CENATAC, PHB2, CCKBR, NPFFR1, ITGA1, RRM2, SPSB3, WDTC1, EPHA4, CR1, USP9Y, POLD3, NCAM1, FARP1, F2RL2, RADX, CREB1, MTOR, ASB2, PRKCQ, FGFR1, MGP, PTCH1, TLN1, UBE2D1, TBX3, DPY30, EPHB1, CENPH, RACGAP1, FIGNL1, CEP95, GZMA, HM13, HELLS, AMOT, FLNA, THOC1, EPHB2, FAM3B, ALDH8A1, MYO1G, MAOA, RPA2, FMOD, ADRA2A, SLIT2, TIPIN, MIS18A, ANGPTL5, INCENP, EDIL3, GNAT1, NUDC, ANOS1, PTN, TGFBI, POLL, BUB1B, DDX4, DCTN6, TBX2, KCNQ1, ATP1A2, DCUN1D4, GPX1, CDC27, TNFRSF18, DDR2, IL21, MED10, FES, IL23R, NBN, XCL1, NCKAP1L, TTL, ATP2B1, BST1, ADRA1B, MXRA5, UBE2L3, MEGF10, LCK, IL17RC, GNAI2, DCUN1D1, RGS2, SEC13, ATP5ME, C8G, DHRS4, ADORA2B, NUBP1, ARC, SULT1B1, PALLD, HJURP, PDCD6IP, FGB, RAD52, PCDHGA2, PDCD1, AQP12A, SYNE1, BRCA2, MYBPHL, SLC1A2, CNTN2, PLK1, CTCF, MMP7, MCMBP, GID8, MRE11, ASPH, LUM, FKBP6, KLHL9, VEGFD, STK35, GABRA6, DLG3, MDK, TPX2, PROC, TMEM37, NIBAN2, DERL3, ZPBP2, PTPN6, CHIA, PIWIL1, PARD6G, IL36R, IBSP, CENPL, CALHM5, KALRN, P3H1, EXOC3L1, CHRNB4, FSTL1, TMEM175, TCF21, CHRNA9, ANXA8L1, RELL2, IGHMBP2, FGFR4, TNKS, GPRC5A, KLHL41, TACC3, CHRNB2, IL17A, ZW10, TMC5, PTPRA, NSUN2, MEIKIN, CETN1, CCNG2, PLPPR4, TRAF3, SMOC2, INHA, SLC8B1, KLHL7, CD244, KIF11, TCF7L2, CABIN1, GBP1, XRCC2, CENPQ, KCNN2, CDH1, AGRN, FN1, MAML1, SAP130, NPPA, KATNA1, MC1R, CLU, ATP5F1B, HMGB2, EZH2, CD300LG, GREM1, CYP7B1, ATP2B4, HAT1, DBH, DRD3, VIT, APOD, CENPC, IL10RA, COL17A1, TENM1, TERF2, GLI2, CH25H, SIAH1, CTSH, COL5A1, ST3GAL4, TGFBR2, GJB1, ARHGAP24, SLIT1, KBTBD8, LRRTM4, PECAM1, FOXA2, PSMG2, SGCG, ISL1, NBL1, DOCK5, C12orf57, FBXL8, NEK2, DOCK7, MC4R, LYN, EME1, THBS1, NUF2, BNIP3, BARD1, ORC2, DNMT1, GPR37, CLDN10, FAT3, DCUN1D3, EREG, ERCC4, EPB41L4B, CADM3, CHRND, POMC, CADM1, PDLIM5, WRAP73, TWIST1, ORC4, CLIC4, ENG, OXCT1, COMP, RAD17, STX19, CRH, MYC, SSB, HTR4, SSPN, ERN1, AGTR1, NEDD4, DKK4, ACKR4, TSKU, CSF3R, IHH, SLC2A1, BID, KITLG, GABRE, FGF13, LAMC2, MX1, ADAMTS3, AVPR1B, FBXW11, MYH9, SUGT1, SDC3, VDR, NR3C1, PDE8A, ITGA6, MESP1, NALCN, INSR, PTPRM, ADORA2A, CBFB, KCNE4, GSN, KLHL20, NCAN, CCR8, MEOX2, IL4, SMOC1, MAD2L1, NIPSNAP1, CACNA1S, TENT4A, GSTK1, SNORC, ATF3, ATP2A2, ASS1, TSPOAP1, HPX, CDHR3, KCNMB1, MAFA, DCAF6, CRISPLD2, MAPK14, PPARG, LAMB2, MFHAS1, USP47, MST1, ADGRL3, COCH, GPD1L, KCND3, GRK2, LSM14A, HSD17B10, PPP1R12A, PPL, MEF2C, SERPINC1, SCG5, PCGF5, KCNE3, CLDN4, KCNK7, KRT18, EMP2, CEP295, FGF14, PRKDC, MKI67, SLC25A6, PCDHGC3, PFKL, TMOD1, ITGB5, ICA1, SYNDIG1, RAN, GATA5, CHRAC1, CHRM4, PTK2, PDGFRB, KIF4B, RMND5A, NUP37, SUPV3L1, CBLB, CD200R1, RNF14, FGFR2, SNTB1, APP, BRCC3, DNASE1, ADORA3, NPFFR2, COL6A1, ATP2A3, KCNC4, TRPV1, CHMP4C, CATSPER4, WAPL, TNFRSF10B, KCNIP2, PTGDS, BMP5, SMAD3, CDK1, CD1C, CAV2, VEGFA, CSPG5, DPEP1, AMBP, MYBL2, SRF, TICRR, COL11A1, ACTN1, CLEC3B, NEK7, P2RX1, ADA, NTNG1, PHOX2B, MACF1, NCS1, COL9A2, MDM4, NR1H3, ING3, BPIFB2, COX10, GABRG1, PRKCA, PPIB, SPDL1, KCNS1, ANO6, GPR137B, PDGFD, ID2, BMP4, CHMP3, DYSF, IL2RG, CNGA1, INSYN1, COL4A2, NDE1, TRPC4, SKA3, NASP, FAIM2, CHRM3, BRAP, CALCRL, TWSG1, NOTCH2, MYOT, OGN, SCNN1B, CTSG, LOXL3, KCNA5, CKMT2, MYORG, CD74, TOP3B, SASS6, SGSM2, NTN3, TGFB3, RBP1, TFIP11, RMDN1, HSD17B4, TERT, TINAG, SHLD2, PSMD14, SINHCAF, MEAF6, MYOCD, PSMC3IP, PCDH18, GRM4, CHRNG, SLC24A1, ACTG2, FOXL2, CRP, NOS1AP, CACNG1, FGF1, CCND2, CHTF8, PGBD5, SGCB, DNM1, ITGB3BP, DCLRE1B, NRG1, PRKAG3, CENPK, MYL10, SMARCA5, PLA2G1B, GRID1, CD1B, DYNLT3, CPN1, CDH11, TMEM108, PRLR, CCL17, TBCCD1, F2, CHEK2, NEURL1, KCNT2, HIP1R, FASLG, TRPV4, SSTR4, IMPG1, FOXP1, TNR, DYNC2I1, SSH1, BMP10, NF1, S100A6, FUT4, NSD2, PCDH1, ING2, SHC1, APOH, ADRB2, GNRHR, FBXL5, TRIM37, PHC1, SUDS3, FOXF1, SSTR2, CHD2, HTRA2, PDLIM4, CD276, NUP85, NUSAP1, ATP2A1, MFGE8, ANO1, NQO2, POLE3, GNAT2, ATP6AP1, UCHL5, PI16, RNF19B, COL18A1, DPYSL3, ACTR5, RECQL, HDAC2, DBF4, TNFAIP6, CLIC2, GRIK2, TNNI1, KPNA2, LEPR, FHOD3, CBX3, CCL1, MMP10, ANAPC1, PITX1, RC3H2, TLK2, LRIF1, CSNK1A1, DES, ACTN4, BORA, CNTD1, PLOD1, SCN2A, GABRG2, HPSE, TNNC2, MACROH2A2, EXOSC9, RIC8A, TTN, DAPK2, CACNA1B, ADCYAP1, TMOD4, SCNN1A, MYBPC1, F2RL1, MSH6, GPC1, SIRPA, TLR4, VSIR, TSPO, NETO1, HAND1, BECN1, EVA1C, CD5, DLG1, ZYG11A, DKK3, RHNO1, RAD54L, MTURN, DCUN1D2, NAT10, GRPR, SLC6A9, ACTA2, IFNG, VCAN, CSNK2A1, SMC2, RETSAT, RAD51, FZD6, MYF6, SH3GL1, HMCN1, SMAD7, LCMT1, MPV17, SS18L1, EPHB3, TACR1, CD28, PAX5, HMGB1, FZD7, CNTF, NUFIP1, PCDH10, TERF2IP, TMEM120A, APOA4, SLC16A3, GABRB3, SCN4B, ACAN, GATA4, COL3A1, CEBPB, CACNB2, POLE2, THY1, TKFC, CYP3A5, FBXO22, RMI1, SHROOM2, RAMP2, DHRS13, STX1A, CENPI, KNSTRN, CSPG4, MAP2K1, NUCKS1, RB1, PDPN, BIRC6, PRKCZ, NLRP3, KAT2B, RAD1, RIF1, LTBP2, BUB3, IRAK4, GM2A, CLCN7, FOXO3, ANAPC5, RAC2, THBS2, TRHR, CDC16, SLC38A1, MYL3, CALD1, MEF2D, RTTN, TMEM63C, DTL, CENPW, LGALS3, E2F4, FUT7, ACTR3, NIN, CACYBP, PRL, IL33R, COL10A1, RPA1, ACE2, DLGAP5, NRCAM, RUNX1, CDK6, MATN4, IL34, CAMK2D, RGCC, ORM1, GNAO1, PTPRF, CD34, FGF7, FANCB, PSEN1, ZMYND8, GCG, CGA, GIP, GFRA4, CLDN2, HCRTR2, PKD1, WNT8A, SERPINA10, TRPM2, KCNC1, POLA1, TGM2, PELI3, FLT1, USP16, MYL4, MDM2, POT1, LGR5, CTNNB1, AKAP9, TIAM1, EPYC, CD40, MMP15, NPY5R, PRNP, KCNA3, KAT7, MMP2, KLHL24, XRCC6, CDC42, WDR82, GJA8, MSH2, THRA, OPRL1, RIMS2, FADD, GSR, CALM1, SIRT2, YTHDC2, PCGF6, SFR1, ADAMTS15, TF, TNFRSF11A, KLHL2, SMC1B, PPP1R12B, RPS19, PPP2R2D, CYP1A1, FER, IFNAR2, HYAL2, CKS2, LRRC8A, FOXD1, SPARC, PROK2, CEP192, TRPC1, NLGN3, ADORA1, GJD2, LAMP1, CDC20, LRRC15, RBBP7, ADAMTS10, CTSS, ABCC2, PPP4R2, ARL8B, ANAPC15, MKLN1, FGF3, ENTPD2, CCL4, GCNT1, SPC25, FZD4, CKAP2L, CIB4, PIK3CB, CXCR5, DNM3, IL13RA2, ALDH3A2, DYNLT2B, FGF8, GLI3, MCM2, CAV3, DVL1, RNF168, LIG4, PDGFB, LYAR, KCNQ4, HAND2, F8, SLC16A1, WDR48, CD82, NEUROG1, NRP2, PIBF1, CSRP1, DDTL, CDH8, PPP1R9A, PEX11A, TNNC1, SSX2IP, GRIK3, CHMP1B, LXN, PLA2G2A, VPS35, HSPB1, PLRG1, ALDH9A1, P2RY8, NTN1, SLC16A2, CENPM, ROS1, APH1A, CYP17A1, TAPBP, UGT1A1, MEIS1, ILK, OSGIN1, LRRC32, UBE2D2, CCNE1, BSG, KIF2A, PCSK7, LPAR1, SHH, FBXO25, AP5Z1

Column: mmc5.xlsx-Core_gene_hs_GSE18520_p-gene_symbol
Genes (942): KLHDC3, KITLG, CLDN15, FBXO5, LRFN5, C1QA, RAD51AP1, GHSR, AUNIP, SYCP2, PHF21A, DSCC1, VRK1, SACK1D, UNG, GATA6, CCL14, LYZ, DOCK11, SOCS5, PAXBP1, COL5A1, GPR101, SOCS6, PLEKHA1, FANCD2, NABP2, BCL2, FFAR3, CNTF, SDR16C5, ANXA5, SLIT1, CDON, AKAP12, PSMD14, RARA, DMD, DUOX2, C5AR2, FZD7, IL22RA1, CD200, BRCA2, NEK6, IRF2, MZT1, CAV1, C4BPB, CCNB1, CENPI, FGF9, UBE2C, KIF4A, CCL7, TOP2A, UPF1, DYDC2, MARCO, EZR, PPP3CB, ITGB5, NEK2, HSD17B2, COL21A1, CNN1, OGN, IL6ST, SULF1, PLA2G6, BDKRB1, TMOD1, ADCYAP1, RAD1, IL26, FBN1, SCN1A, ITGA6, RAD50, MYBL1, PCDH17, IGF2, GEN1, RAET1E, PPBP, HSD17B6, DPY30, SCN3B, SUV39H2, SMPD3, GRIK2, EMILIN2, SERPINB9, TIMP1, ADIPOQ, CSF1R, KATNAL2, BTN2A2, HMGB3, NLRP2, MDM2, SERPINB6, HCN2, VSIG4, LAMB1, OIP5, PCOLCE2, ITGAE, ENDOG, CENPW, PTK2B, AURKB, NLRC3, AP5Z1, CD79A, FAT1, GAL, PDE3A, NID2, HORMAD1, SMC6, TCF7, TGFB2, TNFRSF1A, CENPO, NLRC5, PTPRD, ANTXR1, HSF2BP, UBQLN4, APBB1IP, EXOSC3, CHRNB3, MIS18A, CD244, EPS8, PHIP, SLC4A1, PAG1, ILK, KIF20B, AEBP1, RXRA, CDC45, MAFK, F5, ABCB1, ANK2, RACGAP1, FPR3, BTK, TFPI2, RAD9A, PLA2G4A, DAG1, RASSF10, POLD2, LAX1, DMRT1, FCN1, CD160, BTN3A3, PKP4, CD1D, CD86, ENHO, SERPINB5, CPQ, TRIM24, IL11RA, NDC80, MIEN1, CYB5R4, STAR, DEFB127, HTRA1, BECN1, MAP2K7, PHLDB2, TIMELESS, PDPN, MEGF9, CTSF, SLX4, CD226, SUV39H1, PLK5, NBR1, MBP, NCOR1, GFRA1, ANKRD53, MTTP, MYL9, FCGR3A, RNF212, CKAP5, OMD, TPX2, CDT1, TNN, RNF212B, CDKN2B, DSC3, PKHD1, TNNC2, PRKDC, DSE, NDNF, IGSF11, NPFF, TNFRSF10B, DNA2, KIT, CAV2, MYL1, ALDH1A3, PKP2, FBXW7, PPP1R12B, JAK2, FOLR2, IFNLR1, BUB1, COL16A1, COL4A1, PCDHB12, CUEDC2, HAS1, SYCE1L, UNC5D, SLC26A8, IL9R, CD1B, FCAMR, ASTN1, ALDH8A1, OSMR, NPNT, VWC2, SYN1, EZH1, ITGAM, GMNC, ZFPM2, CD14, P2RX7, SLMAP, CENPK, LAMB4, KIF18B, MGP, PPP1R10, BLM, TLL2, HOXA7, CCNB3, ZNF276, MCM6, SUSD5, MYH1, SFTPD, C5, MAP2K4, SULT1A1, SERPING1, SFN, TRPC1, GPR37, CLEC1B, MYBL2, FGF13, IL12B, ABI3BP, PSRC1, ITGA9, RANBP1, SPC24, PCDHGA8, TPM1, TOPBP1, CBLN1, FGF21, BMP5, ZP1, TTK, FAM3D, CD40LG, IL10RB, ITGA1, FZD4, ILDR2, PCSK5, SFRP1, CENPN, BMP2, TPRKB, CD82, ULBP3, NCAPD3, CYCS, B3GALT2, PDCD4, CLDN1, GYPC, CLIC2, SMAD3, WAS, TENM4, GATM, HDAC4, CCL23, PAWR, KIN, GINS3, SYCE2, PRG4, EFEMP1, GPBAR1, IFI16, GLMN, TSC22D3, E2F3, FCGR2B, VWF, IFNAR2, HUS1, NUSAP1, SMC4, RUVBL2, CCNE2, ROBO1, CENPM, SIN3B, RECQL4, SEMA5A, ZBED6, PCNA, GHR, PKMYT1, MEAF6, ANAPC1, CAPRIN2, CRTAM, LIF, RMI2, LRP2, SCN7A, MAD2L1, SMAD5, LYVE1, RAD54B, NCAPH, INPP5F, GPR137B, LXN, RASA3, NR3C2, CCR6, TGFB1I1, SORBS2, TCF3, IRAK4, RTN4RL2, HEG1, OVOL1, NCAPG2, FERMT2, HSD17B11, CAMK1D, KPNA2, REPIN1, TIFAB, AKIRIN1, ITGA2, RARRES2, IL15, AMIGO2, IL7, HAND2, SCNN1G, TOX4, RCC1, SIRT6, OLFM2, GPC4, VIM, CFLAR, NSMCE2, UMOD, B4GALT1, PRCP, HLX, ALOX5, SULF2, HPS5, NUF2, P2RY1, AP3B1, CCR5, RSPH1, FGL2, KAT2A, VAV1, PDE1A, EMB, CCL2, F3, ITGAL, TACC3, RYR2, CDCA8, BIRC5, WRNIP1, TOB2, PTGIR, ORC1, MCM2, CELSR3, ADRB2, GFRA4, MYL2, CD47, DDR2, IL18RAP, CD44, GNG12, CHAD, PROS1, MKI67, CENPF, HTR2B, TSPAN8, CD4, RTN4R, CHMP4C, PELI1, IKBKG, UBE2N, CHST1, VAMP7, CLDN22, CEACAM8, LAMA2, IBSP, SLAMF1, NIFK, WNT5A, CETN1, FDXR, BCO2, MOSPD2, RETSAT, BRIP1, CENPH, PTGER4, IL1B, MST1, CLDN17, DAPK3, MCOLN2, NAT10, SDC2, C5AR1, PLXNA4, INO80D, CACNA2D1, CXCR2, FGA, KDR, CDH11, MICA, C1R, SPIRE2, FEN1, CSGALNACT1, CPSF6, EDNRA, GINS2, SEMA3C, PLCB1, SMAD4, MUL1, HOXD9, BTN2A1, MYH3, RSPO2, GABRA4, SLITRK5, TFPT, IL18, C1S, LPIN1, PRKACB, KIF2A, DISP1, DNM3, KIF2C, HJURP, ADH1C, PLA2G3, DNAJC27, RTEL1, RGS2, PIK3CG, COMP, IRAK3, IKBKB, LGALS3, PCDHB11, PRIM2, ALOX15, BCL2L11, AMELX, PRKCA, HSD17B8, FMOD, TPBG, FGF7, MYZAP, ARNT2, DNMT3A, SPAG5, PUM2, CSPP1, CTSC, TLR6, ERCC4, VLDLR, IGFBP5, SYNJ2BP, AIRE, BAZ1A, ITLN1, GRHL3, SLC5A5, ANAPC15, TOP1, CDH17, ERCC1, POC1A, H6PD, LAMA3, CHEK1, NLGN1, RNASE6, DLG5, GNAT1, DNAJC19, NCAPD2, CCNE1, COL4A2, PROCR, IL36R, CDC14A, ZFP42, DSEL, WDHD1, SMOC2, ZNHIT1, PTPRO, ABL1, P2RX3, CCNA1, ZWILCH, GATA5, DLG2, CBX3, CALD1, SBSPON, SEMG2, F13A1, KLF4, MTURN, RASGRP1, SPARCL1, ALDH1A1, TPM2, TGFB1, BBS2, RAC2, NEDD9, ECT2, TNC, ADRA1B, KIF18A, CD68, E2F1, CDC7, ANGPTL1, FGB, C1QB, ANG, EDNRB, ASF1B, CHGA, NFRKB, GLI3, ESCO2, KLK3, IL1A, POLQ, TRPM4, AKAP8L, RAMP1, FBXO7, PLCE1, FCER2, LRP1B, CXCL6, CDH7, RAD51, RELN, M1AP, HDAC1, MYPN, GNG11, GPSM2, C4A, EMILIN1, MOV10L1, CLDN11, KIF11, TTN, TGFA, PLA2G2A, SPP1, SFRP2, KLRC1, CDKN2A, SPRY2, LY96, NOL6, CTSH, EZH2, MYO1G, ASB3, SAMSN1, S1PR1, NELL2, CHRAC1, RUVBL1, TGFBR2, NT5E, CDC20, PRKAR2B, LEPR, SPIDR, PARPBP, ATP6AP1, SPC25, SCARB1, TWIST1, DSG4, KCNJ8, ATP7A, FGR, RAD21, CAPN2, AKAP5, BTN3A2, DGKH, PLK1, NPY5R, KCNB1, ITGB6, KCNG2, GNAL, CDC25A, MET, COL8A1, ANO1, MX1, GNAT3, MEF2D, VEGFC, PTGER3, LGALS1, LYG2, TMEM102, SPOCK2, CFI, PRC1, ISL1, CDK1, CHST15, ID2, ITGB8, E2F4, PEX5L, FER, KIF23, CFHR2, SNAI2, CAMK2D, GABRG1, B4GALT6, BMP4, POLB, COL4A6, HCK, PKD2, RSPO1, SSTR5, THOC1, TLR2, CSF2RB, SCN10A, JUN, C4BPA, CSF1, SGCE, GJA1, PCDHGA4, PRNP, MAP9, MNDA, PCDH9, DTNA, CAPN3, PCSK2, NHP2, CCNA2, FFAR1, COL6A3, CNIH3, CKS2, S100A8, CD28, POLE2, GADD45B, GFRA2, TSLP, HMCN1, ERMAP, TBX21, CDCA5, C3AR1, ANXA1, NCAPG, PDLIM5, BUB1B, LTA, HPSE, HOXD10, DCLRE1B, CENPA, PRKCG, AKR1C2, TNFRSF1B, DOCK4, TRO, CST7, EME1, CENPE, DKK3, SELL, GNAI1, DNAAF1, STXBP1, CNTN6, SHISA5, PDGFC, GNB4, SPRR3, TMOD2, PLK4, GPNMB, C1QC, NDC1, CD36, PTPRC, BST1, APC, THBS3, NBL1, HSPD1, PTPRJ, GINS1, TNNI3K, EFNA5, DSTYK, MND1, CCR2, FOS, AURKA, CDK6, CCR7, KIF22, HMGB2, TRPC7, IL18R1, MCM4, MYOZ2, PIWIL2, ANKRD31, RRS1, KIF14, MAFB, FSTL1, PTTG1, PLCL2, LIFR, RGCC, ACTA1, SRPK1, DHX9, ASPM, LY6G5C, SRMS, CCR1, YWHAZ, MTFR2, TYROBP, KIFAP3, SDC1, TRAF5, TSPAN32, CDH3, ZWINT, SPOCK3, YY1, CDC73, CDC6, CTC1, TIPE3, PCDHB16, IFNGR1, FLRT3, PPP1CB, HAT1, CSNK2A1, PCDHA1, KCNJ2, FRAS1, CFH, PDGFRA, CX3CR1, TMEM176A, CD163, RAB11FIP3, ADH1B, GINS4, ADAMTS3, MAGEF1, BMAL1, CHMP1B, SKA3, PLXNC1, C3, RAPGEF4, CLCF1, HRC, RHNO1, IL27RA, OLR1, NTN3, SMC5, PGLYRP3, CCND1, CNTRL, ERN1, STX7, TRIP13, RBBP8, RRM2, PDE8A, HLF, NAA10, TP73, FOXL2, CFHR5, SCG5, MAPKBP1, C7, HBD, SLIT2, TSC1, SGCG, CD302, LRPPRC, UBE2S, GNRH1, DLGAP5, ESPL1, ID3, ALYREF, MTUS1, NFKB1, RAD54L, KNSTRN, SOD2, PLXNB2, HBG1, CAMTA2, SCN1B, GABRB1, SPDL1, RAB8B, NCAPH2, RAP1GDS1, ACTL6A, MCM10, HEY2, REEP4, PABPN1, TIAM1, PDGFRB, VCAM1, MYLK, OSR1, RAPGEF2, SSB, EID2, LAMA4, RCC2, CFD, IGSF9, SIRT7, CENPU, TLR1, DCBLD2, ROR2, CCNB2, DNER, PARP1, HMMR, NPVF, MX2, BMPER, IL1R1, E2F5, PYCARD, DBF4, ENOX1, PIK3CD, HMGA2, TRIM72, SERPIND1, DIS3L2, TFE3, CDCA2
